Paper: PMC2825202
Gene lists read by software from the paper's tables and supplementary files (Rummagene). Names were converted to human gene symbols, whatever the organism studied; row order is not kept.

Column: 1471-2199-11-12.nxml--EC_Gene
Caption: A study group of 6**4**  Candidate endogenous control (EC) genes and their PCR amplification efficiencies (E)B2MGAPDHPPIAHPRTMRPL19ACTBDTX3SLC25A23CHRNB4RTDR1HCRTAPOC4KRTAP12-3
Genes (17): ACTB APOC4 B2M CHRNB4 CXCL12 DTX3 FABP1 GAPDH HCRT HPRT1 KRTAP12-3 MRPL19 MUC2 PDCD4 PPIA RSPH14 SLC25A23

Column: 1471-2199-11-12.nxml--GeNorm; 1471-2199-11-12.nxml--qBaseplus; 1471-2199-11-12.nxml--Unnamed_5
Caption: A study group of 6**4**  Candidate endogenous control (EC) genes and their PCR amplification efficiencies (E)B2MGAPDHPPIAHPRTMRPL19ACTBDTX3SLC25A23CHRNB4RTDR1HCRTAPOC4KRTAP12-3
Genes (7): ACTB B2M DTX3 GAPDH HPRT1 MRPL19 PPIA

Column: 1471-2199-11-12.nxml--EC
Caption: A study group of 6**4**  Candidate endogenous control (EC) genes and their PCR amplification efficiencies (E)B2MGAPDHPPIAHPRTMRPL19ACTBDTX3SLC25A23CHRNB4RTDR1HCRTAPOC4KRTAP12-3
Genes (13): ACTB APOC4 B2M CHRNB4 DTX3 GAPDH HCRT HPRT1 KRTAP12-3 MRPL19 PPIA RSPH14 SLC25A23
